Paper: PMC5189935 (part 2 of 7)
Gene lists read by software from the paper's tables and supplementary files (Rummagene). Names were converted to human gene symbols, whatever the organism studied; row order is not kept.

Column: pmed.1002201.s013.xlsx-HR_HER2-_amplification-8p22
Caption: HR−/HER2− samples in order to control for disease subtypes. Focal peaks are listed in **S4 Table**  Gistic2 results.(XLSX)  Click here for additional data file
Genes (10): FGL1 PCM1 MTUS1 MTMR7 ASAH1 PSD3 PDGFRL SLC7A2 NAT1 NAT2

Column: pmed.1002201.s013.xlsx-HR_HER2-_amplification-18q12_1
Caption: HR−/HER2− samples in order to control for disease subtypes. Focal peaks are listed in **S4 Table**  Gistic2 results.(XLSX)  Click here for additional data file
Genes (6): KLHL14 DTNA ASXL3 NOL4 CCDC178 GAREM1

Column: pmed.1002201.s013.xlsx-HR_HER2-_amplification-1q23_3
Caption: HR−/HER2− samples in order to control for disease subtypes. Focal peaks are listed in **S4 Table**  Gistic2 results.(XLSX)  Click here for additional data file
Genes (11): PBX1 LRRC52 RGS4 NUF2 RXRG CCDC190 DDR2 LMX1A RGS5 HSD17B7 MGST3

Column: pmed.1002201.s013.xlsx-HR_HER2-_amplification-7p11_2
Caption: HR−/HER2− samples in order to control for disease subtypes. Focal peaks are listed in **S4 Table**  Gistic2 results.(XLSX)  Click here for additional data file
Genes (15): ABCA13 COBL GRB10 VWC2 POM121L12 SEC61G EGFR LANCL2 ZPBP DDC SPMIP7 CDC14C VSTM2A IKZF1 FIGNL1

Column: pmed.1002201.s013.xlsx-HR_HER2-_amplification-11p11_2
Caption: HR−/HER2− samples in order to control for disease subtypes. Focal peaks are listed in **S4 Table**  Gistic2 results.(XLSX)  Click here for additional data file
Genes (40): TP53I11 PHF21A CHST1 SLC35C1 PACSIN3 LRP4 FREY1 EXT2 CKAP5 CREB3L1 HARBI1 MYBPC3 NR1H3 SYT13 RAPSN ZNF408 MDK MADD CSTPP1 SLC39A13 DGKZ PSMC3 MAPK8IP1 LARGE2 CRY2 AMBRA1 PEX16 CHRM4 ARFGAP2 CELF1 PRDM11 F2 CD82 ARHGAP1 DDB2 SPI1 ACP2 ATG13 TSPAN18 ALX4

Column: pmed.1002201.s013.xlsx-HR-HER2-_amplification-11q13_2
Caption: HR−/HER2− samples in order to control for disease subtypes. Focal peaks are listed in **S4 Table**  Gistic2 results.(XLSX)  Click here for additional data file
Genes (11): PTPRCAP GSTP1 CDK2AP2 CABP4 CABP2 CORO1B TMEM134 RPS6KB2 AIP PITPNM1 GPR152

Column: pmed.1002201.s013.xlsx-HR-HER2-_amplification-13q34
Caption: HR−/HER2− samples in order to control for disease subtypes. Focal peaks are listed in **S4 Table**  Gistic2 results.(XLSX)  Click here for additional data file
Genes (39): ATP11A TUBGCP3 RASA3 TNFSF13B CHAMP1 ADPRHL1 TFDP1 ANKRD10 SLC9D1 F10 TEX29 ABHD13 SPACA7 COL4A1 NAXD F7 GRK1 CARS2 NALF1 ATP4B GAS6 TMEM255B CUL4A SOX1 LIG4 GRTP1 DCUN1D2 ARHGEF7 MYO16 LAMP1 CDC16 PCID2 ING1 PROZ UPF3A IRS2 COL4A2 MCF2L RAB20

Column: pmed.1002201.s013.xlsx-HR-HER2-_amplification-17q25_3
Caption: HR−/HER2− samples in order to control for disease subtypes. Focal peaks are listed in **S4 Table**  Gistic2 results.(XLSX)  Click here for additional data file
Genes (20): FN3K CYBC1 SECTM1 TEX19 SLC16A3 CCDC57 HEXD ZNF750 METRNL CD7 NARF CSNK1D FN3KRP RAB40B FOXK2 UTS2R OGFOD3 TBCD WDR45B QTGAL

Column: pmed.1002201.s013.xlsx-HR-HER2-_amplification-1q22
Caption: HR−/HER2− samples in order to control for disease subtypes. Focal peaks are listed in **S4 Table**  Gistic2 results.(XLSX)  Click here for additional data file
Genes (28): PBXIP1 EFNA4 FLAD1 KRTCAP2 ENTREP3 CKS1B MUC1 GBA1 SHC1 CLK2 ADAM15 DCST2 PYGO2 THBS3 EFNA1 LENEP TRIM46 HCN3 PKLR EFNA3 DPM3 KCNN3 SCAMP3 PMVK SLC50A1 DCST1 ZBTB7B MTX1

Column: pmed.1002201.s013.xlsx-HR-HER2-_amplification-19p13_12
Caption: HR−/HER2− samples in order to control for disease subtypes. Focal peaks are listed in **S4 Table**  Gistic2 results.(XLSX)  Click here for additional data file
Genes (74): YJU2B FARSA TRMT1 OR7C1 PODNL1 OR7A10 CACNA1A ZSWIM4 C19orf53 CALR CLEC17A BEST2 BRME1 RFX1 OR7C2 SYCE2 PKN1 GCDH IL27RA TNPO2 NDUFB7 TRIR ADGRE3 NACC1 RNASEH2A FBXW9 PRKACA PALM3 NOTCH3 CASP14 CC2D1A OR1I1 KLF1 NANOS3 ZNF333 DHPS HOOK2 PRDX2 HACL2 AKAP8 WDR83 DAND5 RAD23A ADGRL1 TEKTL1 NFIX MRI1 RTBDN ASF1B ADGRE2 SAMD1 LYL1 EPHX3 GIPC1 DNASE2 SLC1A6 IER2 MAST1 PTGER1 MAN2B1 TECR BRD4 GET3 GADD45GIP1 JUNB OR7A5 RLN3 STX10 DDX39A SYDE1 DCAF15 OR7A17 WDR83OS DNAJB1

Column: pmed.1002201.s013.xlsx-HR-HER2-_amplification-1q23_3
Caption: HR−/HER2− samples in order to control for disease subtypes. Focal peaks are listed in **S4 Table**  Gistic2 results.(XLSX)  Click here for additional data file
Genes (6): HSD17B7 UAP1 RGS4 CCDC190 RGS5 DDR2

Column: pmed.1002201.s013.xlsx-HR-HER2-_amplification-12q15
Caption: HR−/HER2− samples in order to control for disease subtypes. Focal peaks are listed in **S4 Table**  Gistic2 results.(XLSX)  Click here for additional data file
Genes (14): CNOT2 CCT2 FRS2 PTPRB CPM YEATS4 TSPAN8 RAB3IP BEST3 LYZ KCNMB4 LRRC10 CPSF6 PTPRR

Column: pmed.1002201.s013.xlsx-HR-HER2-_amplification-12p11_23
Caption: HR−/HER2− samples in order to control for disease subtypes. Focal peaks are listed in **S4 Table**  Gistic2 results.(XLSX)  Click here for additional data file
Genes (53): SLCO1A2 DNAI7 LDHB REP15 SOX5 LMNTD1 SSPN SPX KRAS ERGIC2 KCNJ8 INTS13 CAPRIN2 PYROXD1 SLCO1B3 SMCO2 GOLT1B BCAT1 ITPR2 SLCO1C1 ETNK1 BMAL2 FAR2 IPO8 PPFIBP1 CMAS GYS2 TMTC1 FGFR1OP2 CCDC91 RASSF8 KLHL42 RECQL STK38L ABCC9 SLCO1B1 ETFRF1 PDE3A TSPAN11 OVCH1 IRAG2 ST8SIA1 MANSC4 BHLHE41 PTHLH IAPP C12orf71 AEBP2 DDX11 C2CD5 MED21 TM7SF3 MRPS35

Column: pmed.1002201.s013.xlsx-HR-HER2-_amplification-9q34_3
Caption: HR−/HER2− samples in order to control for disease subtypes. Focal peaks are listed in **S4 Table**  Gistic2 results.(XLSX)  Click here for additional data file
Genes (59): PAXX RABL6 SAPCD2 CACNA1B CCDC183 LCN12 MRPL41 UAP1L1 CYSRT1 GRIN1 TRAF2 LCN6 TPRN MAMDC4 TUBB4B LCN10 ENTPD8 NELFB ZMYND19 ENTPD2 RNF224 ABCA2 NSMF DIPK1B TMEM203 EGFL7 TMEM141 PTGDS PNPLA7 MAN1B1 C8G NPDC1 NOTCH1 LCN8 LCNL1 ARRDC1 FUT7 SSNA1 EHMT1 CLIC3 SLC34A3 NOXA1 ANAPC2 AGPAT2 AJM1 NDOR1 CIMIP2A LRRC26 PHPT1 RNF208 NRARP EXD3 DPP7 TOR4A STPG3 FBXW5 LCN15 DPH7 EDF1

Column: pmed.1002201.s013.xlsx-HR-HER2-_amplification-7q21_2
Caption: HR−/HER2− samples in order to control for disease subtypes. Focal peaks are listed in **S4 Table**  Gistic2 results.(XLSX)  Click here for additional data file
Genes (44): ABCB4 TFPI2 CROT DMTF1 RUNDC3B SAMD9L SRI CFAP69 SLC25A40 ADAM22 TEX47 SAMD9 TMEM243 LRRD1 CYP51A1 ELAPOR2 ABCB1 FZD1 GTPBP10 CLDN12 GATAD1 STEAP4 RBM48 DBF4 PEX1 ANKIB1 GNGT1 CDK6 BET1 GNG11 MTERF1 STEAP2 CDK14 COL1A2 AKAP9 FAM133B STEAP1 GRM3 CALCR SEMA3D KRIT1 HEPACAM2 ZNF804B VPS50

Column: pmed.1002201.s013.xlsx-HR-HER2-_amplification-19q13_2
Caption: HR−/HER2− samples in order to control for disease subtypes. Focal peaks are listed in **S4 Table**  Gistic2 results.(XLSX)  Click here for additional data file
Genes (55): LGALS7B MED29 LGALS7 SAMD4B CAPN12 SYCN ZNF546 ZFP36 C19orf47 HNRNPL AKT2 MAP4K1 GMFG TIMM50 TTC9B ZNF780A RPS16 PAF1 PLEKHG2 LGALS14 MRPS12 PSMC4 MAP3K10 FBL PAK4 FCGBP DLL3 LRFN1 NFKBIB ZNF780B SUPT5H FBXO27 SIRT2 EID2B CCNP CLC SELENOV FBXO17 ACP7 RYR1 LGALS4 DYRK1B IFNL1 LGALS13 ECH1 IFNL2 EIF3K LEUTX IFNL3 NCCRP1 EID2 ACTN4 SARS2 RINL LGALS16

Column: pmed.1002201.s013.xlsx-HR-HER2-_amplification-10q26_13
Caption: HR−/HER2− samples in order to control for disease subtypes. Focal peaks are listed in **S4 Table**  Gistic2 results.(XLSX)  Click here for additional data file
Genes (5): NSMCE4A FGFR2 ATE1 TACC2 WDR11

Column: pmed.1002201.s013.xlsx-HR-HER2-_amplification-3q26_2
Caption: HR−/HER2− samples in order to control for disease subtypes. Focal peaks are listed in **S4 Table**  Gistic2 results.(XLSX)  Click here for additional data file
Genes (14): ACTRT3 SERPINI2 WDR49 OTOL1 BCHE GOLIM4 ZBBX MECOM SLITRK3 MYNN LRRC34 SERPINI1 PDCD10 SI

Column: pmed.1002201.s013.xlsx-HR-HER2-_amplification-20q13_2
Caption: HR−/HER2− samples in order to control for disease subtypes. Focal peaks are listed in **S4 Table**  Gistic2 results.(XLSX)  Click here for additional data file
Genes (5): PFDN4 BCAS1 CBLN4 CYP24A1 DOK5

Column: pmed.1002201.s013.xlsx-HR-HER2-_amplification-10q21_2
Caption: HR−/HER2− samples in order to control for disease subtypes. Focal peaks are listed in **S4 Table**  Gistic2 results.(XLSX)  Click here for additional data file
Genes (7): RTKN2 CABCOCO1 TMEM26 ARID5B ADO ZNF365 RHOBTB1

Column: pmed.1002201.s013.xlsx-HR-HER2-_amplification-19p13_2
Caption: HR−/HER2− samples in order to control for disease subtypes. Focal peaks are listed in **S4 Table**  Gistic2 results.(XLSX)  Click here for additional data file
Genes (65): PLPPR2 AP1M2 TYK2 CDC37 P2RY11 RDH8 S1PR2 ICAM3 TIMM29 PIN1 RAB3D ZNF627 SWSAP1 COL5A3 QTRT1 YIPF2 DOCK6 PPAN-P2RY11 EPOR PPAN TMEM205 ELAVL3 FDX2 C19orf38 SHFL UBL5 ZNF653 KEAP1 ICAM1 ATG4D LDLR MRPL4 ODAD3 DNMT1 ANGPTL8 PRKCSH ACP5 ICAM4 RAVER1 ILF3 RGL3 ZNF846 SMARCA4 DNM2 EIF3G CCDC159 ECSIT OLFM2 KRI1 CDKN2D ELOF1 TSPAN16 ANGPTL6 ZNF562 ZGLP1 SLC44A2 CNN1 KANK2 CARM1 ICAM5 PDE4A S1PR5 TMED1 FBXL12 SPC24

Column: pmed.1002201.s013.xlsx-HR-HER2-_amplification-3p25_1
Caption: HR−/HER2− samples in order to control for disease subtypes. Focal peaks are listed in **S4 Table**  Gistic2 results.(XLSX)  Click here for additional data file
Genes (68): NGLY1 NR1D2 OXNAD1 DAZL THRB TBC1D5 COLQ WNT7A METTL6 HDAC11 ZNF385D TIMP4 ANKRD28 SYN2 UBE2E1 MRPS25 FAM194C EFHB CCDC174 HACL1 LSM3 TOP2B SLC6A1 GRIP2 GALNT15 XPC RAB5A ATG7 RAF1 FBLN2 TMEM40 SH3BP5 SGO1 SATB1 CHCHD4 PP2D1 KAT2B CAPN7 PPARG FGD5 RFTN1 NUP210 TSEN2 MKRN2 EAF1 CAND2 ATP2B2 PLCL2 HRH1 RPL32 RBSN KCNH8 NKIRAS1 LRRC3B VGLL4 IQSEC1 TAMM41 NEK10 NR2C2 OXSM SLC6A6 BTD DPH3 TMEM43 SLC6A11 RARB UBE2E2 RPL15

Column: pmed.1002201.s013.xlsx-HR-HER2-_amplification-8q21_12
Caption: HR−/HER2− samples in order to control for disease subtypes. Focal peaks are listed in **S4 Table**  Gistic2 results.(XLSX)  Click here for additional data file
Genes (8): PEX2 STMN2 PKIA IL7 HNF4G ZFHX4 ZC2HC1A CRISPLD1

Column: pmed.1002201.s013.xlsx-HR-HER2-_amplification-21q22_13
Caption: HR−/HER2− samples in order to control for disease subtypes. Focal peaks are listed in **S4 Table**  Gistic2 results.(XLSX)  Click here for additional data file
Genes (13): TTC3 VPS26C SIM2 KCNJ6 CLDN14 DYRK1A ETS2 HLCS CHAF1B RIPPLY3 PIGP KCNJ15 ERG

Column: pmed.1002201.s013.xlsx-HR-HER2-_amplification-20p12_2
Caption: HR−/HER2− samples in order to control for disease subtypes. Focal peaks are listed in **S4 Table**  Gistic2 results.(XLSX)  Click here for additional data file
Genes (11): JAG1 PAK5 SLX4IP PLCB1 MKKS SNAP25 LAMP5 PLCB4 BTBD3 ANKEF1 SPTLC3

Column: pmed.1002201.s013.xlsx-HR-HER2-_amplification-8q22_2
Caption: HR−/HER2− samples in order to control for disease subtypes. Focal peaks are listed in **S4 Table**  Gistic2 results.(XLSX)  Click here for additional data file
Genes (20): CPQ SDC2 GDF6 OSR2 KCNS2 RIDA POP1 VPS13B NIPAL2 MTDH MTERF3 PTDSS1 ERICH5 MATN2 CFAP418 UQCRB TSPYL5 STK3 RPL30 LAPTM4B

Column: pmed.1002201.s013.xlsx-HR-HER2-_amplification-3q26_31
Caption: HR−/HER2− samples in order to control for disease subtypes. Focal peaks are listed in **S4 Table**  Gistic2 results.(XLSX)  Click here for additional data file
Genes (184): B3GALNT1 SOX2 PDCD10 TFRC EHHADH SENP5 P3H2 CLDN11 TNFSF10 GPR160 SST ADIPOQ FETUB AHSG KCNMB3 TBL1XR1 B3GNT5 PYDC2 GMNC USP13 KPNA4 NCEH1 HTR3D CLDN16 KLHL6 ABCF3 POLR2H TRA2B TNIK RPL22L1 VPS8 PSMD2 KLHL24 XXYLT1 CCDC39 GNB4 TPRG1 BCL6 FXR1 PAK2 MUC4 RUBCN PPP1R2 CHRD SLITRK3 RNF168 PIGX SERPINI1 ECT2 EPHB3 DYNLT2B EIF4A2 PCYT1A PEX5L HES1 PLAAT1 BDH1 FAM43A CCDC50 CLCN2 TMEM44 DCUN1D1 SLC51A HTR3C RPL35A ATP13A4 GOLIM4 PLD1 ZDHHC19 ECE2 MRPL47 MAP6D1 ABCC5 PARL PHC3 ATP13A5 NLGN1 NRROS NDUFB5 MASP1 SPATA16 ACTRT3 RPL39L DVL3 LRRC15 RTP4 ALG3 LAMP3 SENP2 PRKCI LPP IGF2BP2 UBXN7 FGF12 CLDN1 RTP1 SLC7A14 MCCC1 TP63 KNG1 SLC2A2 DNAJC19 AP2M1 MYNN LMLN ACAP2 GP5 UTS2B DGKG TNK2 OSTN NMD3 SAMD7 SERPINI2 MAGEF1 ARL14 TMEM212 TM4SF19 ST6GAL1 BCHE ZMAT3 LSG1 LRCH3 APOD MFN1 SI OTOL1 FBXO45 OPA1 ATP13A3 FYTTD1 ATP11B EIF4G1 EIF5A2 MELTF LRRC34 MAP3K13 RTP2 DNAJB11 KCNMB2 CRYGS TTC14 HRG MB21D2 WDR49 FNDC3B TMEM207 NCBP2 WDR53 PIK3CA RFC4 DRC9 LRRC31 HTR3E CAMK2N2 IL1RAP FAM131A THPO DLG1 C3orf70 CEP19 CPN2 TBCCD1 ACTL6A ZNF639 VWA5B2 GHSR NAALADL2 EIF2B5 ETV5 MCF2L2 SKIL YEATS2 PIGZ LRRIQ4 MECOM PPM1L SPTSSB TMEM41A SEC62 MUC20 ZBBX SMCO1 LIPH

Column: pmed.1002201.s013.xlsx-HR-HER2-_amplification-8p11_21
Caption: HR−/HER2− samples in order to control for disease subtypes. Focal peaks are listed in **S4 Table**  Gistic2 results.(XLSX)  Click here for additional data file
Genes (9): ANK1 VDAC3 KAT6A POLB SLC20A2 DKK4 PLAT IKBKB AP3M2

Column: pmed.1002201.s013.xlsx-HR-HER2-_amplification-1p34_1
Caption: HR−/HER2− samples in order to control for disease subtypes. Focal peaks are listed in **S4 Table**  Gistic2 results.(XLSX)  Click here for additional data file
Genes (33): PLK3 BTBD19 C1orf210 TIE1 HYI ST3GAL3 BEST4 MED8 PTCH2 ERI3 ATP6V0B TMEM125 PTPRF SLC6A9 RNF220 MPL ELOVL1 TMEM53 DYNLT4 IPO13 CCDC24 CDC20 DPH2 ARTN KDM4A CFAP57 B4GALT2 RPS8 ARMH1 SZT2 DMAP1 KLF17 KIF2C

Column: pmed.1002201.s013.xlsx-HR-HER2-_amplification-3p26_1
Caption: HR−/HER2− samples in order to control for disease subtypes. Focal peaks are listed in **S4 Table**  Gistic2 results.(XLSX)  Click here for additional data file
Genes (53): THUMPD3 CRBN ATP2B2 GRM7 FANCD2OS HRH1 GHRL LHFPL4 RAD18 CNTN4 TATDN2 SLC6A11 PRRT3 CPNE9 OGG1 BHLHE40 CHL1 LMCD1 CRELD1 IRAK2 RPUSD3 LRRN1 ARPC4 OXTR TRNT1 CNTN6 FANCD2 TTLL3 IL17RE EDEM1 SETD5 VHL BRPF1 CAV3 JAGN1 CAMK1 SUMF1 TADA3 ITPR1 IL5RA CIDEC SRGAP3 ARPC4-TTLL3 SSUH2 EMC3 SETMAR SLC6A1 IL17RC BRK1 SEC13 MTMR14 ATG7 ARL8B

Column: pmed.1002201.s013.xlsx-HR-HER2-_amplification-5p15_33
Caption: HR−/HER2− samples in order to control for disease subtypes. Focal peaks are listed in **S4 Table**  Gistic2 results.(XLSX)  Click here for additional data file
Genes (25): EXOC3 MRPL36 PLEKHG4B NDUFS6 NKD2 TPPP CEP72 IRX2 TERT TRIP13 SLC6A19 ZDHHC11 SLC9A3 SLC6A3 LPCAT1 CLPTM1L SLC6A18 SLC12A7 LRRC14B PDCD6 AHRR SDHA IRX4 CCDC127 BRD9

Column: pmed.1002201.s013.xlsx-HR-HER2-_amplification-16p13_3
Caption: HR−/HER2− samples in order to control for disease subtypes. Focal peaks are listed in **S4 Table**  Gistic2 results.(XLSX)  Click here for additional data file
Genes (6): NPRL3 HBZ RHBDF1 MPG SNRNP25 POLR3K

Column: pmed.1002201.s013.xlsx-HR-HER2-_amplification-1q21_3_2
Caption: HR−/HER2− samples in order to control for disease subtypes. Focal peaks are listed in **S4 Table**  Gistic2 results.(XLSX)  Click here for additional data file
Genes (5): S100A14 S100A13 S100A2 S100A16 S100A1

Column: pmed.1002201.s013.xlsx-HR-HER2-_amplification-18q12_1
Caption: HR−/HER2− samples in order to control for disease subtypes. Focal peaks are listed in **S4 Table**  Gistic2 results.(XLSX)  Click here for additional data file
Genes (6): DSG1 CDH2 DSG4 DSC3 DSC1 DSC2

Column: pmed.1002201.s013.xlsx-HR-HER2-_amplification-18p11_32
Caption: HR−/HER2− samples in order to control for disease subtypes. Focal peaks are listed in **S4 Table**  Gistic2 results.(XLSX)  Click here for additional data file
Genes (24): MYL12B ZBTB14 ENOSF1 LPIN2 TYMS DLGAP1 MYOM1 MYL12A THOC1 CETN1 SMCHD1 TMEM200C USP14 CLUL1 EPB41L3 NDC80 AKAIN1 ADCYAP1 COLEC12 EMILIN2 L3MBTL4 YES1 METTL4 TGIF1

Column: pmed.1002201.s013.xlsx-HR-HER2-_amplification-9q34_3_1
Caption: HR−/HER2− samples in order to control for disease subtypes. Focal peaks are listed in **S4 Table**  Gistic2 results.(XLSX)  Click here for additional data file
Genes (14): GPSM1 LHX3 INPP5E TMEM250 UBAC1 PMPCA NOTCH1 CARD9 SEC16A ENTR1 NACC2 DNLZ QSOX2 SNAPC4

Column: pmed.1002201.s013.xlsx-allSamples_deletion-17q12
Caption: HR−/HER2− samples in order to control for disease subtypes. Focal peaks are listed in **S4 Table**  Gistic2 results.(XLSX)  Click here for additional data file
Genes (8): TBC1D3C CCL4L1 CCL3L1 CCL3L3 CCL4L2 TBC1D3B TBC1D3H TBC1D3G

Column: pmed.1002201.s013.xlsx-allSamples_deletion-12p13_31
Caption: HR−/HER2− samples in order to control for disease subtypes. Focal peaks are listed in **S4 Table**  Gistic2 results.(XLSX)  Click here for additional data file
Genes (9): DPPA3 APOBEC1 SLC2A14 CLEC4C NANOG GDF3 FOXJ2 NANOGNB SLC2A3

Column: pmed.1002201.s013.xlsx-allSamples_deletion-2q37_3; pmed.1002201.s013.xlsx-HR_HER2-_deletion-2q37_3
Caption: HR−/HER2− samples in order to control for disease subtypes. Focal peaks are listed in **S4 Table**  Gistic2 results.(XLSX)  Click here for additional data file
Genes (6): GAL3ST2 D2HGDH NEU4 DTYMK ING5 PDCD1

Column: pmed.1002201.s013.xlsx-allSamples_deletion-8p12; pmed.1002201.s013.xlsx-HR_HER2-_deletion-8p12
Caption: HR−/HER2− samples in order to control for disease subtypes. Focal peaks are listed in **S4 Table**  Gistic2 results.(XLSX)  Click here for additional data file
Genes (6): TTI2 RNF122 DUSP26 UNC5D MAK16 POFUT3

Column: pmed.1002201.s013.xlsx-allSamples_deletion-19p13_3
Caption: HR−/HER2− samples in order to control for disease subtypes. Focal peaks are listed in **S4 Table**  Gistic2 results.(XLSX)  Click here for additional data file
Genes (26): REEP6 ATP8B3 IZUMO4 BTBD2 PCSK4 MOB3A ABHD17A MEX3D DAZAP1 MBD3 TCF3 PLK5 MKNK2 ADAMTSL5 REXO1 NDUFS7 GAMT KLF16 UQCR11 ADAT3 ONECUT3 C19orf25 APC2 SCAMP4 RPS15 CSNK1G2

Column: pmed.1002201.s013.xlsx-allSamples_deletion-5q13_1
Caption: HR−/HER2− samples in order to control for disease subtypes. Focal peaks are listed in **S4 Table**  Gistic2 results.(XLSX)  Click here for additional data file
Genes (7): SLC30A5 CCDC125 CCNB1 PIK3R1 CDK7 KGD4 CENPH

Column: pmed.1002201.s013.xlsx-allSamples_deletion-14q24_3; pmed.1002201.s013.xlsx-HR_HER2-_deletion-14q24_3
Caption: HR−/HER2− samples in order to control for disease subtypes. Focal peaks are listed in **S4 Table**  Gistic2 results.(XLSX)  Click here for additional data file
Genes (8): ACOT6 HEATR4 RIOX1 DNAL1 ACOT2 ACOT4 ACOT1 NUMB

Column: pmed.1002201.s013.xlsx-allSamples_deletion-20p13
Caption: HR−/HER2− samples in order to control for disease subtypes. Focal peaks are listed in **S4 Table**  Gistic2 results.(XLSX)  Click here for additional data file
Genes (19): TRIB3 DEFB132 SOX12 DEFB127 DEFB128 SRXN1 NRSN2 DEFB125 ZCCHC3 SLC52A3 CSNK2A1 TCF15 DEFB126 TBC1D20 DEFB129 SCRT2 C20orf96 RBCK1 FAM110A

Column: pmed.1002201.s013.xlsx-allSamples_deletion-17q21_31
Caption: HR−/HER2− samples in order to control for disease subtypes. Focal peaks are listed in **S4 Table**  Gistic2 results.(XLSX)  Click here for additional data file
Genes (5): LRRC37A LRRC37A2 ARL17B NSF ARL17A

Column: pmed.1002201.s013.xlsx-allSamples_deletion-17q12_1; pmed.1002201.s013.xlsx-HR_HER2-_deletion-17q12_1
Caption: HR−/HER2− samples in order to control for disease subtypes. Focal peaks are listed in **S4 Table**  Gistic2 results.(XLSX)  Click here for additional data file
Genes (529): TOM1L1 ZNF385C PPP1R1B ARL5C SLC6A4 KPNB1 ODAD4 LUC7L3 GOSR1 LRRC37A PIGS TMUB2 STAT5A VTN C17orf78 YPEL2 ARL17B HOXB9 ACACA NAGS SLC13A2 CNP DGKE AATF KRTAP4-7 DLX3 TBC1D3H MRPL27 KRT10 ZPBP2 HOXB2 WFIKKN2 PRAC1 HOXB7 NGFR KRTAP4-12 PSMC3IP ITGA2B GAST IFI35 HEXIM1 NPEPPS PLXDC1 COIL BCAS3 GDPD1 KRTAP9-8 PRR15L STXBP4 KRTAP1-5 CACNB1 KRTAP2-4 EFCAB13 INTS2 STAT5B FMNL1 KRTAP2-2 THRA GSDMA MRPL45 UBTF CASC3 TUBG2 TUBG1 GJC1 KLHL10 COASY ATXN7L3 NLK MIEN1 CDK5RAP3 EPOP ZNF207 LRRC46 CHCT1 TBC1D3 SKA2 NME2 RUNDC1 KRT14 SMARCE1 ALDOC ERBB2 MBTD1 TBC1D3C DYNLL2 ABI3 RDM1 RAD51D EME1 STH EPX RFFL PHB1 CRHR1 RPRML TOP2A ZNF652 PIPOX COPRS MED1 RAPGEFL1 CCL4 DNAJC7 KAT7 UNC45B NT5C3B AARSD1 RUNDC3A TRAF4 ORMDL3 HOXB3 CPD LHX1 ARL17A CDC27 CCL18 BECN1 LRRC59 MPP3 C1QL1 KRTAP4-8 KRTAP4-1 KRTAP16-1 KRTAP4-3 SLC46A1 MPP2 CCL8 MKS1 RSKR MEIOC TAOK1 MYO1D KRT38 LYZL6 CCR10 PLEKHM1 LSM12 ABCC3 HSPB9 TBX2 TUBD1 RHOT1 TRIM37 ANKRD40 NLE1 NBR1 GOSR2 PNPO DLX4 RETREG3 PRAC2 RAMP2 CCL1 KSR1 KRTAP1-1 KRTAP4-4 KRT222 MMD STAT3 TRIM25 CD300LG LPO KRT25 CACNA1G SLC25A39 COX11 TBC1D3F TMIGD1 MRM1 SOCS7 RPL19 SEPTIN4 NSF FZD2 SYNRG CSF3 OR4D2 KRTAP2-1 GSDMB LIG3 NOS2 KRT20 NR1D1 MAPT SLFN5 TMEM106A TBKBP1 CCL14 WNK4 UBE2Z APPBP2 KAT2A KRT33A TNS4 KRT37 EIF1 CDC6 BRIP1 DDX52 DUSP14 RPS6KB1 RNFT1 MYCBPAP SLFN12L ATP5MC1 MYO19 KRT12 AP2B1 SP6 HEATR9 CALCOCO2 FLOT2 P3H4 KRT33B RPL27 PLCD3 RHBDL3 HEXIM2 HOXB8 DHX58 SCRN2 PHF12 LRRC3C HROB DHRS13 JUP KRT26 CCDC43 ACLY CCL13 MYL4 SUZ12 SLFN11 TAF15 PIP4K2B SLFN13 NMT1 SLC4A1 FBXL20 ADAP2 TTLL6 G6PC3 NME1 ZNF830 NSRP1 GRB7 KRT13 CCL3L3 G6PC1 KRTAP4-5 KRTAP1-3 ITGB3 STAC2 RAB5C HSF5 CCL2 SPATA20 EVI2A HNF1B KRTAP9-1 CHAD EVI2B ATP6V0A1 PSMD3 XYLT2 TADA2A MSL1 NEK8 ZNHIT3 SEBOX CNTD1 KRT15 IGFBP4 RNF135 CCL3L1 COA3 TMEM92 VMP1 SPPL2C NACA2 RASL10B BRCA1 OR4D1 CCL3 KRTAP17-1 KCNH4 TMEM132E TEX14 KRTAP4-9 ATAD5 SEZ6 GGNBP2 HOXB4 PTRH2 PLEKHH3 HDAC5 COPZ2 NKIRAS2 KRTAP9-2 KRT27 CCL23 SUPT4H1 CLTC ERAL1 TEFM KIF18B RAB11FIP4 WIPF2 C17orf67 NXPH3 EFTUD2 FOXN1 C17orf75 HOXB13 CCT6B STARD3 HSD17B1 KRT28 PPY GAS2L2 CA4 DNAAF19 KRT19 RAD51C CFAP97D1 SPACA3 HCRT CAVIN1 VPS25 DHX40 HLF KRTAP4-2 KRT9 BLTP2 KRT23 KRT16 MMP28 MLX KRT40 SAMD14 UNC119 CWC25 MEOX1 POLDIP2 OSBPL7 PGBDF SPMAP1 DHRS11 LASP1 VAT1 FAM222B ASB16 ARL4D SARM1 CBX1 CA10 SNX11 MRPS23 TNFAIP1 MAP3K14 GNGT2 TMEM101 PHOSPHO1 AOC3 TLCD1 COL1A1 PEX12 VMA12 HOXB6 KRT17 IKZF3 AOC2 PROCA1 DHX8 RAB34 ACBD4 CDK5R1 EZH1 DCAKD SLFN12 RPL23A KRTAP4-6 KRT34 CCL4L2 ITGA3 PCTP MYO18A NUFIP2 RND2 KRTAP9-9 EFCAB5 CISD3 KRT31 SP2 NME1-NME2 RPL23 CRYBA1 PPP1R9B CCL15 GIT1 TAC4 CRLF3 PYY CDK12 FAM171A2 GFAP UTP6 PIGW SCPEP1 FAM117A IGF2BP1 KRT39 RARA KANSL1 SLC35G3 MLLT6 SNF8 PNMT ASIC2 ANKRD13B SMG8 HIGD1B WNT9B FNDC8 SPAG5 SLC35B1 RSAD1 HOXB5 PSMD11 KLHL11 RNF43 NF1 GPR179 SKAP1 ACSF2 CCL4L1 PSMB3 PCGF2 SLFN14 GJD3 PRR11 B4GALNT2 KRT32 PPM1E DUSP3 SPATA32 MED24 IFT20 ANKRD40CL KRTAP9-3 GIP SPOP LGALS9 HEATR6 EPN3 KRT36 SOST ARHGAP27 AKAP1 CCL16 NOG PSME3 TSPOAP1 TBX21 GRN TCAP TMEM98 ETV4 NAGLU SGCA KIF2B USP32 OMG KRTAP4-11 ADAM11 KRTAP3-2 LRRC37B BLMH SPAG9 NFE2L1 MRPL10 MED13 PPM1D HOXB1 TMEM97 MTMR4 TOB1 VEZF1 NEUROD2 SRSF1 UTP18 KRTAP9-4 GHDC CCL11 KRTAP3-1 DBF4B KRT24 PDK2 LRRC37A2 FKBP10 CCR7 TMEM100 MSI2 CUEDC1 CNTNAP1 PGAP3 CCL5 ANKFN1 CCL7 FBXO47 SUPT6H MPO KRT35 ARHGAP23 SRCIN1 TBC1D3G KRTAP3-3 TP53I13 TBC1D3B ABHD15 SDF2 HAP1 CORO6 LYRM9 TBX4 SSH2 WNT3 GPATCH8

Column: pmed.1002201.s013.xlsx-allSamples_deletion-1p36_22
Caption: HR−/HER2− samples in order to control for disease subtypes. Focal peaks are listed in **S4 Table**  Gistic2 results.(XLSX)  Click here for additional data file
Genes (5): NMNAT1 UBE4B CTNNBIP1 LZIC RBP7

Column: pmed.1002201.s013.xlsx-allSamples_deletion-11p15_5
Caption: HR−/HER2− samples in order to control for disease subtypes. Focal peaks are listed in **S4 Table**  Gistic2 results.(XLSX)  Click here for additional data file
Genes (43): PSMD13 ANO9 CDHR5 PGGHG PIDD1 SIGIRR GATD1 CEND1 NLRP6 DRD4 SCT LMNTD2 CD151 TALDO1 TSPAN4 AP2A2 IFITM1 TMEM80 DEAF1 RASSF7 IFITM3 SCGB1C1 HRAS B4GALNT4 SLC25A22 RIC8A CRACR2B PNPLA2 BET1L PHRF1 CIMAP1A PTDSS2 POLR2L RPLP2 EPS8L2 RNH1 IFITM5 IRF7 LRRC56 IFITM2 CHID1 PKP3 SIRT3

Column: pmed.1002201.s013.xlsx-allSamples_deletion-13q34; pmed.1002201.s013.xlsx-HR_HER2-_deletion-13q34
Caption: HR−/HER2− samples in order to control for disease subtypes. Focal peaks are listed in **S4 Table**  Gistic2 results.(XLSX)  Click here for additional data file
Genes (5): CUL4A LAMP1 ADPRHL1 GRTP1 DCUN1D2

Column: pmed.1002201.s013.xlsx-allSamples_deletion-6q27
Caption: HR−/HER2− samples in order to control for disease subtypes. Focal peaks are listed in **S4 Table**  Gistic2 results.(XLSX)  Click here for additional data file
Genes (18): GPR31 TBXT CEP43 TTLL2 THBS2 UNC93A PDE10A RPS6KA2 FRMD1 DACT2 CCR6 MPC1 SMOC2 PRR18 RNASET2 AFDN SFT2D1 KIF25

Column: pmed.1002201.s013.xlsx-allSamples_deletion-6q25_1
Caption: HR−/HER2− samples in order to control for disease subtypes. Focal peaks are listed in **S4 Table**  Gistic2 results.(XLSX)  Click here for additional data file
Genes (8): GINM1 PPIL4 SUMO4 PCMT1 KATNA1 NUP43 ZC3H12D LATS1

Column: pmed.1002201.s013.xlsx-allSamples_deletion-5q31_1; pmed.1002201.s013.xlsx-HR_HER2-_deletion-5q31_1
Caption: HR−/HER2− samples in order to control for disease subtypes. Focal peaks are listed in **S4 Table**  Gistic2 results.(XLSX)  Click here for additional data file
Genes (7): C5orf24 SAR1B TXNDC15 DDX46 SEC24A JADE2 CAMLG

Column: pmed.1002201.s013.xlsx-allSamples_deletion-12q24_23
Caption: HR−/HER2− samples in order to control for disease subtypes. Focal peaks are listed in **S4 Table**  Gistic2 results.(XLSX)  Click here for additional data file
Genes (6): WSB2 TAOK3 PEBP1 VSIG10 RFC5 SUDS3

Column: pmed.1002201.s013.xlsx-allSamples_deletion-7q22_1; pmed.1002201.s013.xlsx-HR_HER2-_deletion-7q22_1
Caption: HR−/HER2− samples in order to control for disease subtypes. Focal peaks are listed in **S4 Table**  Gistic2 results.(XLSX)  Click here for additional data file
Genes (19): SPDYE6 FAM185A POLR2J ALKBH4 UPK3BL1 PRKRIP1 SPDYE2 FIS1 CUX1 POLR2J2 IFT22 RASA4 POLR2J3 SH2B2 LRWD1 ORAI2 SPDYE2B COL26A1 MYL10

Column: pmed.1002201.s013.xlsx-allSamples_deletion-8p23_1
Caption: HR−/HER2− samples in order to control for disease subtypes. Focal peaks are listed in **S4 Table**  Gistic2 results.(XLSX)  Click here for additional data file
Genes (28): DEFB109B DEFB4A DEFB107A DEFA1 FAM90A18 DEFB106B DEFB104A DEFB103B DEFB4B DEFB105A DEFB104B DEFA1B ZNF705G FAM90A10 DEFA5 FAM90A14 SPAG11A DEFB107B DEFB103A FAM90A7 FAM90A8 DEFB106A FAM90A9 FAM90A19 PRAG1 DEFA3 SPAG11B DEFB105B

Column: pmed.1002201.s013.xlsx-allSamples_deletion-7p22_1; pmed.1002201.s013.xlsx-HR_HER2-_deletion-7p22_1
Caption: HR−/HER2− samples in order to control for disease subtypes. Focal peaks are listed in **S4 Table**  Gistic2 results.(XLSX)  Click here for additional data file
Genes (30): RADIL ZDHHC4 CCZ1 WIPI2 RAC1 KDELR2 MMD2 OCM USP42 RSPH10B2 CCZ1B RBAK-RBAKDN PAPOLB SLC29A4 DAGLB FBXL18 CYTH3 RNF216 ACTB EIF2AK1 ZNF853 INTS15 GRID2IP FSCN1 ZNF12 RSPH10B AIMP2 TNRC18 PMS2 RBAK

Column: pmed.1002201.s013.xlsx-allSamples_deletion-11q13_1
Caption: HR−/HER2− samples in order to control for disease subtypes. Focal peaks are listed in **S4 Table**  Gistic2 results.(XLSX)  Click here for additional data file
Genes (48): ATL3 RTN3 TRPT1 NUDT22 PRDX5 STIP1 ZFTA SLC22A11 OTUB1 EHD1 FERMT3 PLAAT4 MARK2 FLRT1 PLAAT3 SLC22A12 CCDC88B MAP4K2 PYGM MACROD1 BAD BATF2 VEGFB NAA40 PLAAT2 ESRRA RCOR2 CATSPERZ SPINDOC MEN1 FKBP2 SF1 COX8A DNAJC4 PLCB3 TRMT112 RASGRP2 GPHA2 RPS6KA4 GPR137 PPP1R14B PPP2R5B NRXN2 ATG2A LGALS12 CDC42BPG KCNK4 MAJIN

Column: pmed.1002201.s013.xlsx-allSamples_deletion-4q31_1; pmed.1002201.s013.xlsx-HR_HER2-_deletion-4q31_1
Caption: HR−/HER2− samples in order to control for disease subtypes. Focal peaks are listed in **S4 Table**  Gistic2 results.(XLSX)  Click here for additional data file
Genes (8): MGARP NOCT ELF2 NDUFC1 MGST2 RAB33B SETD7 NAA15

Column: pmed.1002201.s013.xlsx-allSamples_deletion-14q24_3_1; pmed.1002201.s013.xlsx-HR_HER2-_deletion-14q24_3_1
Caption: HR−/HER2− samples in order to control for disease subtypes. Focal peaks are listed in **S4 Table**  Gistic2 results.(XLSX)  Click here for additional data file
Genes (11): ALKBH1 TMED8 SPTLC2 VIPAS39 SAMD15 ISM2 AHSA1 NOXRED1 SLIRP SNW1 ADCK1

Column: pmed.1002201.s013.xlsx-allSamples_deletion-17p13_2
Caption: HR−/HER2− samples in order to control for disease subtypes. Focal peaks are listed in **S4 Table**  Gistic2 results.(XLSX)  Click here for additional data file
Genes (15): OR1D2 OR3A3 RAP1GAP2 OR1A1 OR3A2 OR3A1 OR1E1 OR1E2 OR1A2 OR1G1 TRPV3 ASPA OR1D5 OR1D4 SPATA22

Column: pmed.1002201.s013.xlsx-allSamples_deletion-6q15
Caption: HR−/HER2− samples in order to control for disease subtypes. Focal peaks are listed in **S4 Table**  Gistic2 results.(XLSX)  Click here for additional data file
Genes (21): EPHA7 UBE2J1 FUT9 MANEA PM20D2 FHL5 GABRR1 LYRM2 PNRC1 GABRR2 ANKRD6 BACH2 UFL1 CASP8AP2 MDN1 MAP3K7 RNGTT RRAGD SRSF12 GJA10 CNR1

Column: pmed.1002201.s013.xlsx-allSamples_deletion-11q13_5
Caption: HR−/HER2− samples in order to control for disease subtypes. Focal peaks are listed in **S4 Table**  Gistic2 results.(XLSX)  Click here for additional data file
Genes (36): ARRB1 PLEKHB1 RPS3 DGAT2 NEU3 COA4 UCP2 POLD3 PGM2L1 C2CD3 LRRC32 MAP6 EMSY PPME1 CHRDL2 THAP12 PAAF1 SLCO2B1 RNF169 UCP3 MOGAT2 OR2AT4 KLHL35 P4HA3 UVRAG FAM168A KCNE3 SERPINH1 SPCS2 RAB6A MRPL48 WNT11 LIPT2 DNAJB13 GDPD5 XRRA1
